Paper: PMC10842987
Gene lists read by software from the paper's tables and supplementary files (Rummagene). Names were converted to human gene symbols, whatever the organism studied; row order is not kept.

Column: v319.xml-TABLE_4-Genes
Genes (5): ACD, BAP1, POT1, TERF2IP, TERT
